Paper: PMC4383639
Source: Rummagene, which extracts columns of genes from supplementary tables. Genes are given as human symbols even where the study used another organism, and not in the table's order.

Column: jth0013-0643-sd1.xlsx-Sheet1-Unnamed_0
Caption: Data S1. List of 329 candidate platelet function defect genes  Click here for additional data file
Genes (316): ABCB4 ABCC4 ABCG5 ABCG8 ACTN1 ACVRL1 ADCY3 ADCY6 ADCY7 ADORA2B ADRA2A ADRA2B AK3 AKT1 AKT2 ANKRD12 ANKRD26 ANKRD33 AP3B1 AP3D1 AP3M1 AP3S1 APC ARHGAP1 ARHGAP17 ARHGAP32 ARHGAP6 ARHGDIA ARHGDIB ARHGEF12 ARHGEF3 ARRB1 ASPN BAK1 BCOR BET1L BLOC1S1 BLOC1S2 BLOC1S3 BMP4 BTBD9 BTK CD226 CD36 CFAP251 CHD3 CLEC1B CLEC4F CSK CTTN CYCS DAAM1 DIAPH1 DIAPH2 DNAH11 DNM1L DNM2 DNM3 DTNBP1 EFNB1 EPHA4 EPHB1 ETS1 EXOC1 FCER1G FCGR2A FERMT3 FGD3 FGR FHOD1 FLI1 FLNA FYN GATA1 GDI2 GFI1 GFI1B GNA12 GNA13 GNAI1 GNAI2 GNAQ GNAZ GNB2 GNB3 GNG11 GNG12 GNG13 GNG5 GP1BA GP1BB GP6 GP9 GRAP2 GRB2 GRK2 GRK5 GRK6 GUCY1A1 GUCY1B1 HOOK3 HOXA11 HPS1 HPS4 HTR2A INPP5D ITGA2 ITGA2B ITGA5 ITGB1 ITGB3 ITPR1 JAK2 JMJD1C LAIR1 LAT LPAR1 LTBP1 LY6G6F LYN LYST MAP2K2 MAP2K4 MAPK1 MAPK13 MAPK14 MAPK8 MECOM MLPH MMP17 MNX1 MPIG6B MPL MRPS34 MRTFA MUC16 MUC2 MYH10 MYH13 MYH9 MYL9 MYLK MYLK2 MYO18B MYO3A MYO5A MYO5B NAPA NAPG NBEA NBEAL2 NFE2 NHERF1 NHERF2 NHERF4 NIPSNAP3A NOTCH1 NOX1 NRG3 NSF ORAI1 P2RX1 P2RY1 P2RY12 P2RY13 PDE2A PDE3A PDE4D PDE5A PDPK1 PDZK1 PEAR1 PECAM1 PHOX2A PIK3CA PIK3CB PIK3CD PIK3CG PIK3R1 PIK3R3 PIK3R5 PLA2G4A PLA2G4C PLCB2 PLCB3 PLCG2 PPP1CA PPP1CB PPP1CC PPP1R12A PPP1R12C PPP1R14A PPP1R2 PRKACA PRKACB PRKACG PRKAR1A PRKAR2A PRKCA PRKCB PRKCD PRKCQ PRKD1 PRKG1 PRKG2 PROSER3 PTEN PTGIR PTGS1 PTK2 PTPN1 PTPN12 PTPN18 PTPN2 PTPN6 PTPN7 PTPN9 PTPRA PTPRC PTPRJ RAB27A RAB27B RAB38 RAB4A RABGGTA RAC1 RAF1 RAI1 RAP1GAP RAP1GAP2 RAP1GDS1 RASGRP2 RBM8A RGS10 RGS18 RGS19 RGS20 RGS9 RHOA RHOC RHOF ROCK1 ROCK2 RUNX1 SCAMP2 SCAMP5 SCFD1 SELP SERPINE2 SH2B3 SIRPA SKIC3 SLC35D3 SMAD1 SMAD6 SNAP23 SNAP25 SNAP29 SNAPIN SRA1 SRC SRF STIM1 STOM STX11 STX12 STX2 STX4 STX6 STX7 STXBP1 STXBP2 STXBP3 STXBP4 STXBP5L STXBP6 SYK SYTL3 SYTL4 TAL1 TAOK1 TBXA2R TEC TGFBR3 THPO TLN1 TLR2 TMCC2 TPM1 TRAF4 TREML1 TRPM7 TUBA3C TUBB1 UNC13A UNC13B USF3 VAMP2 VAMP3 VAMP8 VAV1 VAV2 VAV3 VIPAS39 VPS11 VPS16 VPS18 VPS33A VPS33B VPS39 VPS41 VPS4B VPS52 VPS8 VWF WAS

Column: jth0013-0643-sd1.xlsx-Sheet1-Unnamed_1
Caption: Data S1. List of 329 candidate platelet function defect genes  Click here for additional data file
Genes (323): ABCB4 ABCC4 ABCG5 ABCG8 ACTN1 ACVRL1 ADCY3 ADCY6 ADCY7 ADORA2B ADRA2A AK3 AKT1 AKT2 ALOX12 ANKRD12 ANKRD26 ANKRD33 AP3B1 AP3D1 AP3M1 AP3S1 APC ARHGAP1 ARHGAP17 ARHGAP32 ARHGAP6 ARHGDIA ARHGDIB ARHGEF12 ARHGEF3 ARRB1 ASPN BAK1 BCOR BET1L BLOC1S1 BLOC1S2 BLOC1S3 BLOC1S4 BLOC1S5 BLOC1S6 BMP4 BTBD9 BTK CD226 CD36 CFAP251 CHD3 CLEC1B CLEC4F CSK CTTN CYCS DAAM1 DIAPH1 DIAPH2 DNAH11 DNM1L DNM2 DNM3 DTNBP1 EFNB1 EPHA4 EPHB1 ETS1 EXOC1 F2R F2RL3 FARP2 FCER1G FCGR2A FERMT1 FERMT3 FGD3 FGR FHOD1 FLI1 FLNA FYN GATA1 GDI2 GFI1 GFI1B GNA12 GNA13 GNAI1 GNAI2 GNAQ GNAZ GNB2 GNB3 GNG11 GNG12 GNG13 GNG5 GP1BA GP1BB GP5 GP9 GRAP2 GRB2 GRK2 GRK5 GRK6 GUCY1A1 GUCY1B1 HOOK3 HOXA11 HPS1 HPS4 HTR2A INPP5D ITGA2 ITGA2B ITGA5 ITGB1 ITGB3 ITPR1 JAK2 JMJD1C LAIR1 LAT LCP2 LPAR1 LTBP1 LY6G6F LYN LYST MAP2K2 MAP2K4 MAPK1 MAPK13 MAPK14 MAPK8 MECOM MLPH MMP17 MNX1 MPIG6B MPL MRPS34 MRTFA MUC16 MUC2 MYH10 MYH13 MYH9 MYL9 MYLK MYLK2 MYO18B MYO3A MYO5A MYO5B NAPA NAPG NBEA NBEAL2 NFE2 NHERF1 NHERF2 NHERF4 NIPSNAP3A NOTCH1 NOX1 NRG3 NSF P2RX1 P2RY1 P2RY12 PDE2A PDE3A PDE4D PDE5A PDPK1 PDZK1 PEAR1 PECAM1 PHOX2A PIK3CA PIK3CB PIK3CD PIK3CG PIK3R1 PIK3R3 PIK3R5 PLA2G4A PLA2G4C PLCB2 PLCB3 PLCG2 PPP1CA PPP1CB PPP1CC PPP1R12A PPP1R12C PPP1R14A PPP1R2 PRKACA PRKACB PRKACG PRKAR1A PRKAR2A PRKCA PRKCB PRKCD PRKCQ PRKD1 PRKG1 PRKG2 PROSER3 PTEN PTGIR PTGS1 PTK2 PTPN1 PTPN11 PTPN12 PTPN18 PTPN2 PTPN6 PTPN7 PTPN9 PTPRA PTPRC PTPRJ RAB27A RAB27B RAB38 RAB4A RABGGTA RAC1 RAF1 RAI1 RAP1GAP RAP1GAP2 RAP1GDS1 RASGRP2 RGS10 RGS18 RGS19 RGS20 RGS9 RHOA RHOC RHOF ROCK1 ROCK2 RUNX1 SCAMP2 SCAMP5 SCFD1 SELP SERPINE2 SH2B3 SIRPA SKIC3 SLC35D3 SMAD1 SMAD6 SNAP23 SNAP25 SNAP29 SNAPIN SRA1 SRC SRF STIM1 STOM STX11 STX12 STX2 STX4 STX6 STX7 STXBP1 STXBP2 STXBP3 STXBP4 STXBP5L STXBP6 SYK SYTL3 SYTL4 TAL1 TAOK1 TBXA2R TEC TGFBR3 THPO TLN1 TLR2 TMCC2 TPM1 TRAF4 TREML1 TRPM7 TUBA3C TUBB1 UNC13A UNC13B USF3 VAMP2 VAMP3 VAMP7 VAMP8 VAV1 VAV2 VAV3 VIPAS39 VPS11 VPS16 VPS18 VPS33A VPS33B VPS39 VPS41 VPS4B VPS52 VPS8 VWF WAS
